Paper: PMC2705349
Gene lists read by software from the paper's tables and supplementary files (Rummagene). Names were converted to human gene symbols, whatever the organism studied; row order is not kept.

Column: 1756-9966-28-83.nxml--Unnamed_0
Caption: Gene expressions as relative values against GAPDH were as follows: hENT-1, 3.88 (mean), **2**  Correlation between gene expression and GEM efficacy in patients with pancreatic cancer receiving GEM monotherapyGene Expression*hENT1hENT2dCKDCDCDA5'-NTRRM1RRM2
Genes (6): CDA, DCD, RRM1, RRM2, SLC29A1, SLC29A2
